Paper: PMC5794879
Source: Rummagene, which extracts columns of genes from supplementary tables. Genes are given as human symbols even where the study used another organism, and not in the table's order.

Column: 41598_2018_Article_20179.nxml--Gene
Caption: that curcumin acts on to inhibit leukemic cell growth, we immobilized curcumin on epoxy-sepharose beads**1**  Candidate curcumin-binding proteinsCBR1GSTP1NQO2AKR1C1BLVRBCBR3NQO1SPRPRDX1CRYZGLO1ACTBFN3KRPAKR1D1NME1RPS3CMBLNPM1CSNK2BANXA2GSTO1RPS2DCTPP1RAB28EMDSUB1PTPN13PSMB3ADH1AECH1
Genes (30): GSTO1 EMD AKR1C1 PRDX1 ADH1A RPS2 NME1 CRYZ NQO1 ANXA2 CSNK2B FN3KRP CMBL SPR DCTPP1 NPM1 CBR3 CBR1 GLO1 BLVRB RAB28 PSMB3 NQO2 AKR1D1 ECH1 PTPN13 ACTB SUB1 GSTP1 RPS3
